Paper: PMC5684471
Gene lists read by software from the paper's tables and supplementary files (Rummagene). Names were converted to human gene symbols, whatever the organism studied; row order is not kept.

Column: mmc2.xlsx-工作表1-Genename
Caption: lines based on the Genomics of Drug Sensitivity in Cancer (GDSC) database (Figure 6B; **Table S3**)  Table S3. Potential Genes Associated with GC Cells’ CDDP Sensitivity or Resistance
Genes (734): AADAT AASS ABCA5 ABCA7 ABCC11 ABHD3 ABTB1 ACADS ACO2 ACSS3 ACTR1A ACTRT1 ACTRT3 ADAMTSL1 ADAMTSL3 ADCY4 ADCY6 ADGRF5 ADIPOQ ADORA2B AFG2A AFTPH AGPAT3 AHNAK2 AKAP12 AKNAD1 AKR7L ALPK1 AMZ1 ANAPC16 ANKZF1 ANLN ANO9 ANP32E APBA2 ARHGAP10 ARHGAP18 ARK2N ARL13B ARSA ASPHD2 ATAD2 ATM ATP2A2 ATP2B4 ATXN7L3 AVIL AVL9 AXL B4GALT3 B9D2 BAG2 BAMBI BCAT1 BDH1 BLK BMP5 BNC1 BNC2 BOD1 BTG4 BTN2A2 BTRC C11orf87 C19orf38 C1QTNF2 C1orf52 C4orf46 C8orf48 CADM2 CALN1 CAPG CATSPER1 CBX3 CBY1 CCBE1 CCDC15 CCDC3 CCDC57 CCDC6 CCDC77 CCDC78 CCK CCNB1 CCNP CCT5 CD1D CD33 CD9 CD96 CDCA4 CDH10 CDK1 CDPF1 CENPH CENPK CENPL CEP128 CEP55 CEP57L1 CES3 CETN3 CFAP251 CFAP300 CFAP44 CFAP53 CFAP57 CFAP92 CHCHD10 CHCHD5 CHP1 CHRM4 CKAP2 CLEC9A CLMP CLYBL CMTM3 CNPPD1 CNPY4 CNRIP1 COG7 COL13A1 COL1A1 COL4A1 COL6A2 COPG1 COPS6 COQ5 CORIN COX7A1 CPE CPLX4 CPNE7 CPO CPS1 CRADD CRISPLD1 CRLS1 CRTAM CSF2 CSTA CTNNAL1 CTSH CUL2 CWF19L1 CXCL16 CYBRD1 CYP1B1 CYP20A1 DAAM2 DAW1 DBF4 DCLK1 DDB2 DDIT4L DDTL DDX54 DEK DENND11 DENND1A DENND2D DFFA DGAT1 DHRS4 DIAPH3 DKK1 DLC1 DLEU7 DLGAP5 DNA2 DNAH1 DNAH14 DNAH6 DNAJC16 DNAJC18 DNAJC2 DNAL1 DNASE1L2 DPH3 DPYSL3 DQX1 DSC1 DTX4 DUSP28 DYNC2H1 ECI2 ECM2 EDEM2 EFCC1 EIF2AK4 EIF4ENIF1 EIF4H EMC4 EML5 ENG ENGASE ENPP6 ENTPD6 EP300 EPB41 ERC1 ERCC6L ERP29 ERP44 ETFBKMT ETV1 EXO5 EXOSC1 FABP6 FAM161A FAM162A FANCD2 FANCE FARS2 FBXO42 FBXO5 FBXO7 FBXW7 FGD1 FGF1 FGF7 FGFR1OP2 FHL3 FIGNL1 FIRRM FKBP1A FLNA FLRT2 FOSL1 FOXD4 FOXH1 FRMD6 FSTL1 FUT3 GART GBA2 GCG GCNT2 GFPT2 GFRA1 GFRA4 GGTA1 GJC1 GLRB GLT8D2 GNAI1 GNG11 GNPTAB GOLGA1 GP5 GPATCH8 GPBP1L1 GPR146 GPR176 GPX8 GRIN2D GRSF1 GSTCD GSX1 GTF3C2 GXYLT2 HACD1 HDAC1 HDHD3 HEATR9 HECTD4 HHIP HMCES HMCN1 HMGA2 HMGCL HOMER1 HOMER2 HOXD10 HOXD8 HRH1 HTRA1 HYAL1 HYCC1 ICE1 ID2 ID3 IDNK IER3IP1 IGF2BP2 IGF2BP3 IL17RC IL1A IL6ST IL9 ING2 IPO11 IPO7 IQCB1 IQCF2 IRF2BP2 ISG20 ITLN1 KCNAB2 KCNH2 KCNJ4 KIAA1586 KIF11 KIF18A KIF20B KIF2A KIF3B KIFBP KIFC3 KLF3 KLHL30 KLHL5 KLHL7 KLRD1 KMT5C KPNA1 KREMEN2 KRT26 KRT78 KRTAP4-3 L3HYPDH LAMTOR3 LARGE1 LAS1L LAYN LBX1 LCE1E LCE3C LDHD LDLRAP1 LDOC1 LEAP2 LGALS14 LGALS9 LHFPL6 LIMA1 LINGO2 LMBRD1 LMNTD2 LPGAT1 LRCH2 LRP12 LRP4 LRRC49 LRRIQ4 LRRN4 LRWD1 LSM3 LTB4R LTBP1 LYAR LYG1 MACF1 MACO1 MAGEB10 MAP1B MAP9 MAPK8IP3 MAST2 MATN1 MCMDC2 MDFIC MDGA2 MFSD2B MFSD6 MGRN1 MIS18BP1 MKRN2 MKX MLLT11 MLXIPL MMP10 MMS19 MNS1 MOK MORN4 MPDZ MRPL21 MRRF MT1B MTF1 MTHFD1 MTNAP1 MYO5C NAGS NAV1 NAV3 NCAM2 NDC80 NDUFB10 NEDD4 NEIL3 NEMP2 NEUROG3 NEXN NFE2L1 NIT2 NLN NME7 NOL11 NOLC1 NOP53 NPS NR4A2 NTNG1 NTSR1 NUDT5 NUF2 NUP153 NUP155 NUP160 NUP210 NXPH2 OAS1 ODAD2 OGG1 OR10S1 OR2B11 OR2M3 OR4A47 OR4K14 OR4K5 OR52N2 OR5AC2 OR6X1 OR7D2 OR9Q2 ORC2 OTOP2 OTUD4 OVGP1 OXNAD1 PABPC4L PACRGL PAFAH2 PANX2 PATE3 PCDHB2 PCDHB6 PCF11 PCGF6 PDC PDE4B PDE6C PDE9A PDPK1 PDXDC1 PFDN2 PHACTR4 PHLDB2 PHYHD1 PIGN PIGX PIWIL1 PKD1 PKIA PLAU PLEKHA8 PLPBP PLPP5 PLS3 PLXNB1 PMM2 POGLUT3 POLD3 POLG2 POLM POLR1F POMT2 POU6F1 PPID PPIL2 PPP1R18 PPP1R3G PPP2R2B PPP4R1 PPP4R2 PPWD1 PRDM2 PRDM4 PRDM5 PRDM6 PREB PRKAA2 PRKACB PRKCI PRKD3 PROSER3 PRSS12 PRSS41 PRTFDC1 PTEN PTGER3 PTPN12 PTPN6 PTX3 PXDC1 PYGO1 PYM1 RAB11A RAB19 RAB23 RAB35 RABL3 RAC3 RAD18 RAD51AP1 RALGAPA2 RANBP9 RAP1B RBBP6 RBM27 RBPJ RDH16 RECQL REEP3 RELCH RETREG3 RFFL RGS11 RHBDD3 RHOBTB3 RIC8B RIOK1 RNASEH2C RNF17 RNF185 ROBO4 RORC RPP40 RRAD RRP12 RSPO2 RSRC1 RTL8B RUNDC1 RWDD2A SASS6 SCAND3 SCGB3A2 SCRN1 SCTR SDSL SEC11C SEC14L1 SEC22A SEPHS2 SERINC2 SERPINA7 SERPINH1 SESN1 SETD1B SGCE SGK1 SGO2 SH2B1 SH3PXD2B SHFL SHQ1 SIX1 SKIC3 SKP1 SLC25A45 SLC39A10 SLC44A4 SLC45A4 SLC5A12 SLC6A15 SLC9A6 SLC9D1 SLF1 SLX4IP SMAD6 SMIM13 SNAPC1 SNCA SNRNP35 SNRPG SNX8 SPACA7 SPATA24 SPATA31D3 SPATC1 SPC25 SPDL1 SPMAP1 SPPL3 SPRYD3 SRFBP1 SRMS SRSF6 SSBP3 ST6GALNAC3 ST8SIA6 STAC3 STAM STAM2 STC2 STEAP1B STON2 STOX2 SUDS3 SURF6 SVEP1 SYCE3 TAF13 TAF1A TAF5 TBATA TBC1D22A TBX4 TCEAL1 TCEAL2 TCF20 TEAD1 TEKT4 TEX15 TEX30 TEX55 TFCP2 TGFB1I1 THOC1 THUMPD3 TIAM1 TIGD7 TLCD5 TLE5 TLL1 TM4SF19 TMCO4 TMEM200C TMEM213 TMEM259 TMEM26 TMEM38A TMEM74 TNFRSF10D TNKS2 TNN TNNI1 TNPO1 TOB1 TOGARAM1 TRABD2A TRAM1L1 TRAPPC10 TRAPPC11 TRDMT1 TREX1 TRIM11 TRIM62 TRIP13 TRMU TRPC1 TRPC3 TRPM4 TSPAN19 TSPAN31 TTC23L TTC7B TTK TUBB TUBB2B TWIST1 TXLNA TXNDC11 TXNDC9 TYW5 UBALD1 UBE2D3 UBE2L3 UBE3B UBTD2 UNC119B UQCRH USP40 USP44 VAMP7 VIM VPS4B VPS72 VRK1 VSTM4 WDR17 WNK3 WWC2 WWC3 WWTR1 XAGE3 YES1 ZC4H2 ZDHHC2 ZFP28 ZFP69 ZFP69B ZFP82 ZFP92 ZMYND12 ZNF337 ZNF345 ZNF347 ZNF354C ZNF415 ZNF420 ZNF429 ZNF454 ZNF470 ZNF471 ZNF513 ZNF514 ZNF519 ZNF528 ZNF548 ZNF555 ZNF569 ZNF571 ZNF572 ZNF573 ZNF580 ZNF582 ZNF586 ZNF606 ZNF66 ZNF667 ZNF681 ZNF688 ZNF785 ZNF793 ZNF827 ZNF829 ZNF880 ZNFX1 ZNRD2 ZSCAN18
